Source: Rummagene, which extracts columns of genes from supplementary tables. Genes are given as human symbols even where the study used another organism, and not in the table's order.

Genes (147): CCKBR ADGRE3 OPRD1 GPR52 GPR42 AVPR2 GHSR GPR39 GPR161 GPRC5B GPR78 GPR3 GIPR GPR45 LGR4 HRH2 ADGRB1 QRFPR GPR82 GLRA2 OPRM1 MAS1 GPR171 S1PR2 GPR68 TACR1 LPAR6 P2RY12 RGR GPRC5C GPR35 GPR34 GPR4 GPR61 NMUR2 C5AR2 FFAR3 NTSR2 LTB4R SSR2 ADGRG1 AGTR1 NAT8 GPR87 SSR4 TAAR8 NPSR1 HCAR1 GNRHR NCOA3 DRD5 HCAR3 ACKR4 GPR84 GPR63 NPBWR1 FFAR2 NMUR1 CCR1 RXFP3 DRD1 GRPR DRD4 GPR137B ADRB1 GALT S1PR4 VIPR1 CCR3 KISS1R CNR1 C5AR1 ADGRE1 ADRB2 MC3R CRHR2 GPR6 CXCR6 P2RY2 GPR83 GPR62 CCR4 GPRC5D GPR25 GPR65 OPRK1 CCR2 C3AR1 PTAFR BDKRB2 CALR TFRC LPAR3 CCR5 NMBR P2RY6 CMKLR2 P2RY13 GPR37 S1PR5 HRH1 P2RY10 SSR1 GPR101 LPAR2 ACKR5 ADGRB2 DRD2 TACR2 TAAR2 NPBWR2 EDNRB GPR183 DRD3 MC4R GHRHR HCRTR1 SSR3 LPAR4 BRS3 APLNR GPR27 FSHR GPR173 TACR3 MC5R LPAR5 PROKR1 CCRL2 ADGRB3 PTGDR2 GPR88 SUCNR1 CRHR1 LGR5 FFAR1 GPR85 GPR75 CASR GPR55 ADGRE2 S1PR3 OXGR1 GPR132 P2RY4 MLNR TSHR
Column: gb-2002-3-11-research0063-s1.xls-GPCR_table-SWISSPROT_GenBank
Caption: Additional data files available with this paper include a **data table**  Additional data file 1A data table with names, synonyms and accession numbers of all GPCRs  Click here for additional data file

Genes (17): FSHR P2RY13 LPAR3 APLNR S1PR4 P2RY12 LPAR2 LGR4 NTSR2 LGR5 S1PR2 NMUR1 S1PR5 LTB4R PTAFR TSHR S1PR3
Column: gb-2002-3-11-research0063.nxml--Receptor
Caption: and in some cases least-square trees of these sequences to create subgroups A1 and **2**  Receptor subgroups derived from a combination of neighbor-joining and BLASTP resultsGPR40GPR41GPR42GPR43GPR80GPR81GPR82GPR91GPRVHM74P2URP2Y11P2Y4P2Y6P2YRCCASRGBR1GBR2GPRC5BGPRC5CGPRC5DMGR1MGR2MGR3MGR4MGR5MGR6MGR7MGR8

Genes (12): CCR4 P2RY12 P2RY13 CCR5 CCRL2 GPR171 CCR2 GPR34 PTAFR CCR3 GPR87 CCR1
Column: gb-2002-3-11-research0063.nxml--A1

Genes (19): CCR4 CCR5 CCR3 S1PR3 MC3R S1PR5 ACKR4 CXCR6 LPAR3 GPR6 S1PR2 CNR1 MC4R NCOA3 GPR3 ACKR5 LPAR2 S1PR4 MC5R
Column: gb-2002-3-11-research0063.nxml--A2

Genes (21): GPR183 GPR55 GPR65 NPBWR2 SSR1 OPRK1 P2RY10 GPR35 OPRD1 SSR4 GPR68 SSR3 SSR2 LPAR5 LPAR4 GPR4 TSPAN7 NPBWR1 LPAR6 GPR132 OPRM1
Column: gb-2002-3-11-research0063.nxml--A4

Genes (25): NMUR2 TFRC GPR45 MLNR HRH1 GPR84 GPR39 GPR85 BRS3 GPR173 GPR63 GPR27 GPR61 GHSR NMBR GPR101 GPR62 GPR52 GPR161 GRPR GPR37 NTSR2 EDNRB GPR78 NMUR1
Column: gb-2002-3-11-research0063.nxml--A7

Genes (18): ADGRB1 TSHR FSHR LGR5 CALR GHRHR ADGRB3 ADGRE1 CRHR2 ADGRE3 ADGRG1 ADGRB2 VIPR1 ADGRE2 LGR4 CRHR1 GIPR GLRA2
Column: gb-2002-3-11-research0063.nxml--A10

Genes (16): OXGR1 FFAR1 P2RY2 GPR82 SUCNR1 GPR42 GPRC5C FFAR2 GPRC5D HCAR1 CASR P2RY6 P2RY4 FFAR3 HCAR3 GPRC5B
Column: gb-2002-3-11-research0063.nxml--A11

Paper: PMC133447
